Paper: PMC4488580 (part 1 of 2)
Source: Rummagene, which extracts columns of genes from supplementary tables. Genes are given as human symbols even where the study used another organism, and not in the table's order.

Column: pgen.1005325.s002.xlsx-Sheet3-RhoGTPase_gene_connectivity_degree_in_networks_derived_from_the_Cancer_Genome_Atlas_glioma_grade_II_and_IV_datasets
Caption: IV datasets, of which 13 (81%) showed the same trend as the original analysis (**S2 Dataset**)  Rho GTPase gene connectivity in networks derived from the Cancer Genome Atlas glioma grade II and IV datasets.Rho GTPase connectivity was assessed in multiple ARACNE networks at different significance levels for gene-gene connections (p-values < 1e-5 or 1e-6). The same threshold used for the original data was used for defining Rho GTPases with strong grade specific connectivity (the proportion of grade II connections / proportion grade IV connections > 0.4 or < -0.4).(XLSX)  Click here for additional data file
Genes (16): RAC2, RND2, RND1, CDC42, RAC3, RHOC, RHOG, RHOBTB2, RHOQ, RHOB, RHOBTB1, RHOH, RHOD, RHOBTB3, RHOF, RND3

Column: pgen.1005325.s004.xlsx-Cluster_Gene_Lists-Cluster_Labels
Caption: (S3 Fig) (for gene lists of each cluster and the Gene Ontology analysis see **S4 Dataset**)  Gene lists and Gene Ontology terms mapped to gene clusters in the high level map of transcriptional changes in the chicken CAM glioblastoma implantation model.Gene Ontology analysis has been performed on genes regulated at each level of the transcriptional map (1–13hrs up, 13–24hrs down, 13–24hrs up, 37–48hrs down, 37–48hrs up-regulated). All mapped Gene Ontology terms are included.(XLSX)  Click here for additional data file
Genes (47): ACKR3, BDKRB2, DHRS13, BDKRB1, CLMN, SYNDIG1, SDC4, NAGS, ICAM1, EREG, SLC27A5, ANKRD22, FADS2, TMEM71, CYB5R2, SRGN, HLA-DRA, LHPP, DAW1, LCP1, TPD52, FGF13, NLRP3, DMBT1, KRT15, SQOR, CYBA, GALNT18, CYTH4, MGLL, CCL20, PRKAB1, DHRS2, PRSS2, PSMB10, TOR4A, PDE4B, LAT2, HDDC3, HLA-DQB2, ASS1, HLA-DQB1, DNPEP, GAMT, ELOVL3, CEBPD, FUOM

Column: pgen.1005325.s004.xlsx-Cluster_Gene_Lists-Unnamed_1
Genes (50): SH3BGR, RNF185, MVB12A, ANG, CORO1B, B3GALT4, ALDH6A1, GOT1, AK5, HS1BP3, YARS1, TRIM34, PCK2, HAX1, CIMAP3, ATF5, BTG1, CPA4, IFT27, RAB33A, RBKS, KLF9, ASNS, PKN1, KRT34, ALKBH7, C9orf72, SERPINB7, PHGDH, BEST1, CTH, DRD5, MOCOS, DDIT4, PPP1R3C, ADCK2, CCT6B, ZNF425, GLRX, TNFRSF9, ANKRD11, STK32A, TST, BCAS3, EAF2, SLC1A4, ATP1A2, ASMTL, OLAH, GFPT1

Column: pgen.1005325.s004.xlsx-Cluster_Gene_Lists-Unnamed_2
Genes (130): RBM33, TOM1, ADCY8, ZC3H6, CSTA, AGBL5, TRAPPC6A, TRIM5, COPE, GCNT3, SLC17A5, FTL, IRF1, AFTPH, DGLUCY, LRRC8E, C3AR1, PDE2A, DUSP5, HERPUD1, FPR1, SPP1, C6orf136, MAP2K2, LIN37, FBXO32, CBLB, MPV17L2, SCO2, THBD, SLC2A8, CYRIA, UPP1, MIEF2, CTNS, H1-10, EXOC4, HCFC1R1, TK2, UBXN6, DUSP10, DDIT3, HSPA5, PARD6A, TMEM38B, CDC34, VAT1, AKR1C3, RILP, PWWP2B, CDK2AP2, PARP14, NFKBIE, MCF2L, SGCG, DNAJB9, SLC29A3, CD27, OTUD5, GARIN5A, IL1A, TRIB3, NR1D1, TMEM53, DRAM1, BEX2, PLEKHF1, CYLD, FGF18, TMCO4, NR1D2, FBXW4, H4C5, TGIF1, CPEB1, CDC14B, RPS6KA2, PI4K2A, LURAP1L, POR, ITK, FBXO25, LRMDA, CLIP3, ORAI3, PNRC1, MGAT1, ELF3, SDCBP, PDPR, PIP4P1, ZNF771, ZNF524, STARD10, ZHX2, RPL28, RIMS3, VAC14, PGD, SLIT3, POLRMT, RNPEPL1, MYOZ2, BEX5, ARFIP2, LY96, PGLS, PHLDA3, FOXC1, BRI3, WTAP, KLHL24, FOXO1, PGAP6, NLRP12, VPS11, YPEL4, HEBP2, ITPKA, PCYT2, ISG20, CDH4, SBF1, PARM1, GRINA, PRDX2, PLEKHO2, RNF10, CSNK2A1, ANKHD1-EIF4EBP3

Column: pgen.1005325.s004.xlsx-Cluster_Gene_Lists-Unnamed_3
Genes (117): ANXA8L1, AIF1L, CCR1, FGF2, APOH, CEBPB, AKR1C1, CNIH3, AQP9, MCRIP2, CCDC106, FBXO44, IL36RN, RAB27B, ATG2A, MED16, PAK6, PTGS2, PC, BTC, BMP6, SERPINB4, TMCC3, ELOVL7, HMCN2, SH2D5, ACSL1, PI3, FLCN, NRG1, PDZRN3, CATSPER1, NFKBIZ, RIPK2, TRPV2, CES2, RBM42, GSTZ1, LY6K, PAQR5, ACO1, TMEM38A, DHRS3, PIM2, ZER1, SLC22A5, SLC16A6, MESP1, TRIM2, GSR, MPST, THSD4, SQSTM1, NUDT14, SERPINB3, KYNU, NPAS1, RPS6KA5, SIGLEC15, MMP1, PTX3, IRAK2, VPS18, GPRC5A, LRRN3, REEP6, NOS1, FJX1, CHCHD10, INHBA, RRAD, FGD3, CXCL14, GLMP, INSYN2A, FTMT, TNNI3, RAB3B, PARD6B, SYNGR2, SNTB1, SERPINB8, PLD1, PAX8, ADORA2A, SNRNP48, GGTLC1, PHLDB3, METRNL, LIPE, ZP3, PRPF40B, AKR1B1, TMEM270, PPARGC1A, IL21R, GAD1, SMOC1, SLC38A1, TUSC3, ABCA3, LINGO2, HERC6, DUSP4, DGAT2, ZNF787, NINJ1, SNX8, DNAAF19, PDK4, BMP2, TNFAIP3, CYFIP2, NRN1, AVPI1, PPIF, RFX2

Column: pgen.1005325.s004.xlsx-Cluster_Gene_Lists-Unnamed_4
Genes (139): RRAGC, POU5F1, PCGF1, KIR3DL1, ZNRF3, EME1, CHAT, HIPK2, JAK1, ANK3, ASH1L, ACBD7, PPM1K, WNK4, CDKAL1, EDN1, LAX1, PBRM1, ACVR2B, EIF3A, BEST4, NPTN, CYP2B6, AP3D1, ZCWPW1, PHIP, HS2ST1, FAM117B, CCSAP, KMT2A, PCDH17, PCLO, PLEC, WASF2, PRKG1, STAG2, SLC38A2, NRXN3, ZKSCAN1, RNF213, TXLNG, MTRFR, CXCL8, KLHL21, TACC1, NPBWR2, FADS1, PRR7, RASAL2, NTRK3, CIDEB, MCAT, CASP8, CC2D2B, ORAI1, HOXA10, BRI3BP, GOLPH3L, NEUROG3, PTPN14, CRTC1, PAWR, ZBTB8A, IL4, SLC52A1, R3HDM2, KIR2DL2, MAST4, GDNF, DCLK1, CKB, ALPK1, H4C4, MEX3D, SLX4IP, HSP90AA1, COX6A2, WNT6, CACNA1I, H2AC1, ASB16, TRIM35, CDV3, MAVS, PCSK1N, CPT1A, BORCS6, SLFN5, LCE1A, RAX2, RNPC3, ZNF467, DSE, XIAP, MCTP1, PBLD, DDX24, USP33, CEACAM20, EYA4, NEK1, BOD1L1, HIP1, HIPK1, TRIM33, ZNF575, EML4, MINDY2, CEMP1, UBXN4, KCNJ2, CSNK1G2, ZNF644, GPATCH11, GALNT3, RNF19B, SKI, ZFP36L2, ADAMTS5, PELI2, VHL, ZNF2, GCLC, POGZ, FRMD4A, DYRK3, LPP, TNRC18, POU3F3, PPIG, SASH1, FYB1, PKN2, GSG1, C5orf24, CNTN2, LRP6, ARL17B, RFX1

Column: pgen.1005325.s004.xlsx-Cluster_Gene_Lists-Unnamed_5
Genes (126): CLGN, SGK1, CTSD, TBC1D22A, TRIML2, SPSB3, IL36G, SLAMF7, TSLP, TCF7, SLCO4A1, BIN1, SAT2, RPS6KA1, ABCA1, SLC25A29, PNPLA2, ETS2, ARHGEF2, ZNF581, BAG1, SLC11A2, CRACR2B, RND3, ITGA2, DMKN, VPS13A, KRT75, PLCB1, RRAGD, RGS16, TFPI2, GAB2, MMP12, DUSP1, IRF7, AMFR, SOD2, ZC3H12A, IL36B, SCD, PER1, SREBF1, CD68, STC2, CTSS, NPC2, SLC43A3, NRP2, IL1B, ST3GAL1, GBA1, BIRC3, DNAJB5, DPP7, MT-ND3, FOXF1, UBR4, NR4A3, WDR45, CSTB, RSPO3, GPR84, SGSH, PIM3, IER3, TRIM47, MT-ND1, METTL25B, PPP1R15A, TNFAIP2, ATP6V1B2, GDF15, FDCSP, GNPDA1, IRS2, ALDH3B1, PLK3, ATF3, CCL3, CXCL2, EVA1C, TM7SF2, ADGRG1, CHKA, IL6, HRK, NR0B1, SPINK1, CBX7, PAMR1, CRYM, TNXB, BMP7, GALNT9, GPX4, MMP3, BCAN, CSF3, FYRD1, NAMPT, AMPD3, CXCL3, IL23A, PGPEP1, SLC3A2, INSIG1, LGALS3, CYSTM1, CAMKK1, H2AC19, H2AC20, MDM2, SLC22A4, FTH1, NFKBIA, CIART, SERPINB2, GUCA2B, SYTL1, DAXX, RETREG1, ATP6V0D2, LMO2, HMOX1, AHNAK2

Column: pgen.1005325.s004.xlsx-Cluster_Gene_Lists-Unnamed_6
Genes (19): SINHCAF, PNPLA8, ACBD5, LARS1, TBL1XR1, APPL1, ACAP2, TBC1D8, PPTC7, USP15, SCAMP1, PDP1, EIF4B, RAB11FIP2, ALCAM, KLF2, PRKAG2, LIFR, CD86

Column: pgen.1005325.s004.xlsx-Cluster_Gene_Lists-Unnamed_7
Genes (26): ITSN2, SLURP1, H2AC7, CAMLG, OTUD1, CALB2, SEL1L, RYBP, OSER1, ITPRIP, OSBPL3, DNAJC3, CCDC174, CD55, SPIRE1, C20orf96, NPC1, FNIP2, HPS1, BBC3, WHAMM, TULP3, CREBRF, RASEF, TGFBR3, TCF25

Column: pgen.1005325.s004.xlsx-Cluster_Gene_Lists-Unnamed_8
Genes (31): NR4A1, ZBTB43, H2AC8, FAM120A, ATP2B1, CCL5, SLC26A11, A4GALT, BCL6, LPXN, AFF3, ID2, LDAF1, EEIG1, GCNA, GEM, IRX5, CPEB4, ARFGEF2, RELT, ERO1B, RORA, PITPNC1, NR4A2, TRIM25, JUND, PAX6, HNRNPUL2, IL6R, JUN, CCNO

Column: pgen.1005325.s004.xlsx-Cluster_Gene_Lists-Unnamed_9; pgen.1005325.s004.xlsx-Response_Group_Gene_Lists-Unnamed_2
Genes (55): SLITRK2, RIPPLY2, PURA, TAF1L, MNT, BLTP1, H2AC6, DNAJB1, ARGLU1, CEP97, ARL14EP, GPR135, H1-3, CNTLN, ZNF800, CPNE7, AGRN, VEGFA, HSPA6, ZNF446, ARRDC2, ZNF236, MT-ND6, NBPF20, CCDC191, NBPF10, ITPR3, EZH1, SIRT7, LARP4, GOLGA4, ABLIM3, FAM193A, GOLGA8A, ZFAND2A, CRCP, E2F7, CSPP1, ODAM, KMT2E, GARIN1B, NBPF11, PRAC1, HM13, SETD2, JMJD1C, CGGBP1, PIK3R3, PHF20L1, MYO5A, VEPH1, PDZD7, ZNF552, ANKK1, SDAD1

Column: pgen.1005325.s004.xlsx-Cluster_Gene_Lists-Unnamed_10
Genes (38): SLC25A37, TPP1, DOCK3, PNPLA3, SPAG7, APLP2, STX1A, ERN1, DUSP6, WSB1, SRSF11, PSAP, WASHC1, RBM39, HSD11B1, ANKRD10, WFIKKN2, DGCR8, TTLL3, SCML1, CLU, AMT, ZNF397, H6PD, MLLT6, AGAP4, MYH3, IGLL1, IP6K2, PABPC1L, MREG, CLN3, AJAP1, KIFC2, RIPOR3, NSUN5, C6orf141, TRIM52

Column: pgen.1005325.s004.xlsx-Cluster_Gene_Lists-Unnamed_11
Genes (63): SRSF5, SLC25A28, ABI3BP, CDK5RAP3, PITPNM1, ZNF512B, NLRC5, ADCY6, KIF7, MAN1B1, LTBP3, ECE1, KRTCAP3, PLOD1, APLN, CRELD1, PPP1R16A, ARL4C, UBA7, MC1R, C1R, PLCD4, CCDC146, HFE, DDR1, CH25H, POU2F2, EHBP1L1, HOOK2, ILK, KPTN, HLA-B, MICALL2, COL13A1, ZNF337, ATRN, RDH5, EMC10, TTC21A, ULK3, OS9, CPNE2, SLC22A23, MME, SMPD1, GAS6, DCN, TMEM158, UPF3A, KLHL17, PDPN, PFKFB4, LRIG1, NISCH, PLD3, TTYH3, RBFOX2, ARHGEF25, KCTD11, P3H4, RGL2, CDH13, MEGF8

Column: pgen.1005325.s004.xlsx-Cluster_Gene_Lists-Unnamed_12
Genes (234): MFAP4, AP3M2, SNED1, MAN2B2, SIPA1L2, MDGA1, CLK4, IGDCC4, SH3PXD2A, BIRC2, POLG, WDR90, REC8, MAP4K4, SAPCD1, WDR27, CTSK, KHDC4, CCNL2, ELMO3, CAPRIN2, TRIO, SPAG8, SENP3, CCDC150, KNTC1, ATG16L2, UCP3, BTG3, WFDC6, HP1BP3, C1S, SLTM, STARD9, CYP27B1, MAT2A, ACAD11, TMEM44, TSPYL4, SPRYD4, CATSPERQ, MED18, MICAL1, SULT1A2, MAGEF1, VMP1, ZC3H7A, AGPAT5, FNBP4, DND1, ABCC5, COL7A1, ATP8B2, IVNS1ABP, ZNF266, SEMA5A, C2, TTC17, AKAP17A, TAF1C, KIAA0232, SIAE, FKBP10, HSD17B1, INTS6L, ZNF276, SPRY4, RBM6, ZNF700, IFFO1, LUC7L, UGGT2, AKAP9, TPBG, TPR, HNRNPDL, SREK1, GSTT2, TPM2, MAP3K14, NKTR, FANCA, CEP95, CRYGS, ING5, INPP5E, SIRAL2, LRRC39, MLXIP, ZNF514, MYO19, CLK1, LTBP2, NASP, STX16, PAXBP1, FAM219B, PILRB, NAPRT, MPRIP, TMEM273, ZNF493, CYP20A1, NBPF3, LAMB2, NBPF1, PLGLB1, EFHC1, HFE, TMEM80, RESF1, PPFIA4, MMP7, RGS2, KLHDC4, PCMTD2, TSEN54, DYNC2I1, HMCN1, PI4KA, PRRT2, CENPT, RBM5, AMY1C, CALML4, CREB5, NBPF14, PRKAB2, TNFRSF25, C1orf216, KATNIP, PCF11, NDUFA1, ZNF248, NPFF, CDKN2D, PRP4K, ODR4, MAGT1, RECQL4, BMP1, CLN8, PIF1, DDX5, CLASRP, HES1, CHKB, XRCC2, HDAC10, OTUD3, ANKRD49, CCDC14, CCDC80, CPAP, MMP19, CEP295, ZNF783, SETD6, COL27A1, LIG1, SAMD4A, ZNF692, HBEGF, LRRC14, ASGR1, FN1, PNN, CATSPER2, ABCA5, SGSM2, MNMIP1, DDX3Y, FKBP1B, ZC3H13, ZNF207, RPL22L1, PLEKHG4, ZNF84, ZNF404, HHIPL2, MPP3, LYST, CHTF18, GGT7, CCNL1, ALG13, CENATAC, ANKRD23, NAIP, PUS1, ZBED1, FAM133B, KHNYN, CUZD1, SHTN1, TIA1, ALAD, EGFL8, TCTN1, NBPF15, ZNF875, KCTD4, AVIL, DNMT1, C1RL, SS18L1, SFXN5, KCNE4, THBS3, L3MBTL1, PCNT, CAPN10, COL16A1, RPL7L1, LEAP2, RAI14, PAN2, RSRP1, RASSF1, MACF1, SPEG, CPT1B, FAM156A, CLHC1, ZNF638, NRBP2, ITGB1BP2, ZCCHC10, PAPLN, GNRH1, TSNAXIP1, C5orf15, PKD2, ACYP1

Column: pgen.1005325.s004.xlsx-Cluster_Gene_Lists-Unnamed_13; pgen.1005325.s004.xlsx-Response_Group_Gene_Lists-Unnamed_4
Genes (1525): FERMT1, SUCLA2, TGFB1, PXMP2, RAB7B, MTMR2, ARHGEF28, HEY1, N4BP2L2, ZNF326, FBN1, TPPP3, COPA, ARF6, MYL6, ZNF26, NCAPG2, TRAF5, FERRY3, HIRIP3, GGCT, LMO7, PHF6, PGK1, FABP5, DNAJC9, ZBTB14, SPAG5, SGPL1, TMC7, SURF4, SUPT7L, HAUS8, MSANTD3, LTO1, RIC8A, CTDSPL, PXDN, FITM2, QTMAN, CASP8AP2, PARVA, CDC25C, RABEP1, MLLT11, NLN, PLPP7, LCA5, HNRNPR, CBX3, TTPAL, GCLM, SNRPF, DCBLD2, TMBIM4, EIF4E, GALC, RRN3, CCDC102B, TASOR2, CDC7, SEC62, UCHL1, PLSCR1, SFRP4, SCG2, AFAP1L1, PLS3, CAVIN3, TROAP, STEAP1, ALDH7A1, DIRAS3, PLPPR4, KATNAL1, POPDC2, TIMELESS, POGLUT2, CCN4, COL8A1, FSAF1, CRYBG3, ADAMTS16, CARD9, CAPS2, GLRX2, ADAMTS4, RGS4, RHOC, UBR3, SUV39H2, ARMH4, RTL8C, P3H2, GLT8D1, OAS3, FBXL13, MTCL1, KDELR2, FKBP11, GPC6, NDUFC1, MYOZ3, RTN4IP1, PLA2G4A, CDCA8, SACK1D, ARHGAP31, NSUN2, ZC3HAV1L, CHST15, DDIT4L, PTN, HNRNPA3, ZNF32, PRRX1, AGT, LBR, PPP2CB, BAHCC1, MAGED2, PLXDC1, EIF3J, GABPB2, RPGRIP1L, ATAD3B, HAUS6, TMEM184C, PLK4, KNSTRN, ZNF146, DHFR2, WDFY3, ZNF143, HSPH1, SACS, HEYL, MEX3A, MCM3, EEIG2, CCNYL1, P4HA1, EMP2, IL20RB, PHLDB1, PRSS23, RAPGEF6, DGKI, ZIC1, TRAM1L1, ARID2, NEK4, CENPE, CCNB2, OLFML3, MRTFB, SLC25A15, CGNL1, LYSMD4, PHACTR2, BUB1, CEP55, LPCAT1, KIRREL1, DPM1, OPA3, EVL, YIF1A, PEX14, PSMC3IP, DZIP1, DPM3, ANLN, NOL10, BMPR1A, CDK6, ABHD14A, KIF18A, UPF2, CDCA5, UBE2E1, RTCA, WLS, MRAS, HNRNPAB, ERCC4, YWHAZ, SRPX, NETO2, ITGA4, ELP4, HDHD2, TMEM127, TARDBP, SMU1, UNC50, IL1RAP, FAR1, PLXND1, LRRC59, CCL2, TLE2, UBE2K, EXO1, SNX4, ANKRD13A, CKAP2, TSLIG3A, HYCC1, KIF14, MBNL2, SLC19A1, ZC4H2, NUCLEOLIN, PIGL, PCDHB12, CEP192, AIM2, AFAP1, DENND1B, DNA2, ATP11A, SELENOW, SRSF10, GPC1, CHORDC1, JAM2, MYCBP, SRBD1, HSPB3, ATP11B, DNMT3A, NEK6, CALHM5, MELK, DDX46, NUDT16, CTDSPL2, GLMN, MOB1A, F3, BMAL1, ZNF215, KLF10, LLPH, PHLDA2, VOPP1, GNG2, VBP1, PFAS, NEK2, BUB1B, TUBA1B, CBR4, LRP8, MINPP1, CENPH, CRLF3, CALM1, TRIP13, STAC2, ID1, HLTF, COL5A3, SDC2, CASP7, CHM, PLEKHA5, C1orf56, TRIP11, KCMF1, WDR3, SCRN1, ALG8, AMOTL1, FTO, TP63, YWHAG, GPT2, HYCC2, GUK1, KLHL42, ERI1, RHBDD1, TRA2A, IL33, HSPD1, SKP2, CSTF2T, LRRC40, SLC35B3, RFT1, SMC2, NABP1, TMPO, RAB28, KPNB1, DLC1, COL4A5, ATP2B4, PPIP5K2, SEC24B, HSPA8, RPL35, MEST, TRPM8, PGRMC1, TCTN3, CPSF2, RCAN1, HDAC7, GLS, SCHIP1, CCT2, CNOT6, PTPN21, EXOSC3, ROCK1, PIMREG, CARNMT1, DDX27, RARB, WDR76, CSPG4, LAMA4, BEND3, RMI1, STAMBPL1, ZWINT, RBM7, MYOF, MAK16, HSD17B6, TRMT13, COL6A2, COL5A2, SYAP1, MAGED4B, HELZ, TPX2, SRPX2, KIF13A, SCFD2, ADORA2B, ADAMTS6, C8orf48, IL17D, PRC1, CCN2, ARHGEF6, BOLA2B, SNRPD3, PSME3, PARP1, MRPL16, APC2, CIT, RNF121, NIPSNAP3B, POFUT2, AGMAT, ZNF791, IPPK, CEMIP2, IBTK, RMI2, TRAM2, GID8, ACOT9, FRMD8, HOXB6, PPT1, NCOR2, KIF15, CDC42BPA, CLEC3B, BRCC3, SPON2, FZD1, ARSJ, SQLE, ZNF512, LYPLA1, SYTL2, EFNB1, CPQ, DCPH1, SH3RF1, SSB, SUMO3, COL1A2, COPRS, RNF216, CAV1, AHNAK, YWHAQ, EBNA1BP2, DARS2, ERGIC1, TMEM255A, TBC1D19, SSX4B, WDR4, UTRN, TSPYL1, GAGE7, JAG1, CAMK1, RANBP1, VCPKMT, CHSY3, NUDT1, CD302, CEP104, HASPIN, ERLIN2, PDGFRB, PXYLP1, SSX1, ALDH1A3, HERPUD2, SPATA33, KIF4A, LMNB2, MAML1, ASPH, RIMBP3, UBE2E3, PLOD3, C18orf54, RNF144A, ARHGAP19, ECM2, TMX1, MNAT1, KRT10, CAPZA2, RPL39L, GTF2A1, PIP4K2A, CD2AP, SAMD9, ARHGEF39, PCDHB14, ITGAV, TUT4, CCAR1, TEX29, MTHFD1L, KIF11, DIAPH3, STMN3, IKBIP, TMEM167B, WDFY2, FZD8, PRPF38A, PFKFB3, TUBB6, ZNF177, HAUS3, ZNF24, TDG, TMEM54, CAPRIN1, ATRX, LOX, DONSON, COL8A2, ST8SIA1, PCDHB7, SELENBP1, INCENP, DACT3, PTPN11, CIP2A, CHAF1B, RAB27A, RSU1, GTF2I, GLA, PSMB6, KIF20B, F2RL2, ZNF469, LRRC57, SLC20A1, IFI16, SRGAP2C, SLC25A20, SPC24, KDELR3, LYAR, CENPF, ADCY9, KBTBD11, SMIM3, SAMD9L, SLC26A4, FDPS, DCBLD1, XK, SEMA5B, TMEM45A, SPANXA1, SPRED2, PHLDB2, SPATS1, CD46, DDX6, LOXL3, PCDHB16, DUSP12, ATAD2B, PDZK1, PCYOX1L, ACAA2, ACP5, ADA, SIPA1L3, BPGM, TRIM6, CAMK2G, TPMT, ADAMTS14, GARRE1, PRMT6, DACT1, TOR3A, BNIP3, SGO2, INSIG2, ZNF92, ACTG2, PCDHB9, RUBCN, JRKL, SNX7, IPO13, DDIAS, MELTF, POLE2, RRM2, SKA3, SSR2, BCHE, HNRNPD, E2F8, COL3A1, PCTP, IFITM2, CBX1, ATP2C1, TRO, GLIPR1, POLI, CSRP2, COL12A1, POLA1, RFTN1, CEP135, DEGS1, TSC1, HMMR, TANK, LEPROTL1, NCAPG, PCDHB10, PSMB3, HOXC9, PLK1, TMEFF2, DNAJC2, SLITRK6, CLOCK, CCDC34, NIPSNAP3A, ANP32A, CYB5B, ITGA7, C11orf24, DLGAP5, GAP43, RFC5, KIF2C, HTR2A, EFNB2, TAGLN2, TMEM64, LRRC28, MXRA8, RTTN, USP46, TMEM200A, MAD2L1, POGK, SLC25A24, EPN2, SLC25A43, RFC3, CNN3, CAND1, SNAI2, ESCO2, NQO1, VGLL3, FBXO3, ATP5MC3, AMIGO2, NSD2, EPHA3, SLC25A32, ULBP2, RCC2, INF2, TMEM98, NUDT15, TOR1B, SLC39A10, DCP2, FRMD7, KIF23, TUBA1C, CCDC28B, PROSER1, PBK, SEPTIN10, NEXN, DOK4, TDO2, MAPK10, KANK1, NAA38, CHAF1A, TSPAN5, TANC1, PDIA5, ZNF550, WFDC8, NID2, ICMT, PSKH1, NFYA, CARD6, AKAP8, MAPK14, PRMT2IP, ELMO1, GALNT1, SH3BGRL, ARHGAP11A, MNS1, TNN, STK38L, XRN1, PON2, CWC27, DPF2, BZW2, EIF4EBP1, MICOS10, UACA, RACGAP1, PSRC1, SMC5, RPA1, ITGAE, HIRA, QPRT, GTF2A2, GRWD1, ARRDC4, SKA2, FANCD2, ANP32E, TMT1A, PCDHB2, NHLRC2, WNT5B, GLIPR2, THBS1, TSPAN9, CBR1, KDM4C, SRSF1, ERI2, LAYN, PDK1, PRR16, EDEM1, GON4L, LZTS1, AXIN2, LRIF1, TRMT11, KIAA0930, ITGB1, PEAK1, ZNF607, PRIMPOL, PRDX3, TEX261, UBA3, TMEM14A, PCDHB5, PTGS1, POLQ, ZNF268, TANGO6, ABHD11, UTP15, CAPZA1, LRP11, RFC2, CENPK, DBN1, GAS2L1, SPARC, UQCR10, HAS2, BRCA1, POLE4, COMMD2, DPYD, PPP1R9B, CRYZ, UBA5, PNRC2, TTK, SRSF7, LIN7C, ZNF107, GLO1, HOXB3, CEP128, FUBP3, SH3D19, ACAD8, JAK2, CCN1, PRKD3, TENT5A, HNRNPM, TXNIP, HMGN5, SPDL1, MRPL1, ZNF671, DISC1, DEPDC1B, ZCCHC4, PYCR1, LDHA, SPOCD1, RAP1A, PRAG1, CSGALNACT2, BLOC1S4, SRSF9, RCL1, GOPC, SRRT, PDGFC, TPM3, RTL6, CFH, SRSF6, ABITRAM, RPS6KB1, GGH, TMEM65, SPICE1, NUDT13, LGALS1, SACM1L, ADD3, RECK, MYO1E, ZBED5, PNMA2, DCUN1D1, TCOF1, OIP5, NUDT11, TMEM254, RCN3, ELAVL1, THAP1, ZNF23, ZFYVE16, CHCHD2, LEF1, TENM2, MED30, SLX4, ALDH4A1, TMEM154, FASTKD5, S100A4, RAD51AP1, CILP, SFT2D2, YIPF4, PHTF2, PARPBP, PDLIM3, MYO1B, AQP1, KIF20A, CTTN, MAGEH1, DZIP3, API5, FAM149B1, MSMO1, LMCD1, CCNC, ALPK2, TSEN15, GJB2, TSPAN13, ITM2B, PJA1, PRKDC, ASIC1, G0S2, LOXL1, CYP26B1, SUMO1, AFF1, CPOX, PRIM2, BOLA3, HAUS7, DYNC2LI1, NTAN1, LHX2, PREPL, PRKX, MTERF2, TSPAN12, CCDC88A, TBXA2R, DYNC1I1, ANXA7, FARP1, TUBA1A, LSP1, CENPW, TLE5, AMOTL2, ELMOD1, SUDS3, SLN, ARHGAP18, AR, ADIPOR2, LAMC1, UPRT, SFT2D1, DHCR24, SAAL1, HNMT, EFS, GET1, GLIS1, CDC45, SRRD, P3H1, MYH9, BOLA1, HMGCS1, URB2, CYRIB, GREM1, ARL6IP6, CDCA7, HNRNPH3, CUTC, RAD54L, GLI1, NCBP1, TMSB4X, ARMC8, NUP205, ERCC6L, ZNF112, KLHL3, H2AZ2, RASA4, TNFRSF19, UBLCP1, MSN, BICC1, SLC16A3, APC, A2M, TASP1, ZNF572, HOXB2, PLOD2, TUB, KIF5C, DST, TK1, TGOLN2, ADAM12, IGFBP3, RANBP2, VTA1, AURKB, MDFIC, BATF3, UBE2Q2, BTN2A1, APOBEC3B, S1PR5, IGFBP4, MCM10, MMS19, FANCC, AOPEP, EGLN3, EIF5B, RRM1, AIDA, LUM, PLAT, PDGFRA, CDK2, B3GNT5, TGFBI, TRIB2, ERICH1, GRAMD4, CCDC138, NEDD4, DNAJB4, HMBS, DSTN, CTPS1, HYLS1, GATA6, SCP2, LRP4, ZNF395, CASP2, CNKSR3, ARSI, RNF145, EHD2, LAMB1, TCF19, ZNF362, ANO2, SOAT2, CENPA, MTFR2, KCNG1, NES, CYTIP, TIGAR, HEATR3, PDSS1, TAF13, FGF1, DKK3, SPTY2D1, ASRGL1, WDHD1, PTPN13, ZNF426, DNAL1, BDP1, TEK, TMEM121, DPYSL3, F2RL1, NEIL3, LCOR, NSUN6, RAB15, ANKH, SENP7, RWDD3, CDKL5, MATN2, VAV2, CEP44, SLC45A3, EARS2, ZMYM4, ITPR2, THUMPD2, SLC30A6, PKIB, CEP290, CEMIP, FAN1, ARHGEF9, RCAN2, THSD1, RUMY4, PER2, H2AZ1, ZNF780B, PTPN3, ODF2, RHBDL2, RTL8A, SLC7A11, AMMECR1, MPDZ, SH2B3, ACAT2, SURF6, HGF, QTRT2, MMP11, CTDSP2, OSTC, SLC2A1, RHOBTB1, INO80C, RBM12, GLG1, KIAA0408, IL11RA, RAB6B, CDCA4, RNFT1, NAP1L3, SPRYD7, B4GALNT1, COQ2, SHCBP1, CDC23, RCCD1, ZDHHC20, NPHP4, CSTF3, WDR41, CTNND1, ADAMTSL1, PLCE1, UNKL, CFI, PEG10, TRA, ZKSCAN7, SIDT2, DAB2IP, GRK5, WIZ, MMS22L, MGAT2, SUN1, STON1, MCL1, COL15A1, ARPC3, SETBP1, TRIM9, PPP1R3B, ARL6IP5, MBD1, KIFC1, ENOX1, FAM78A, EDRF1, PPP1CB, ZDHHC3, RDX, FAP, MAGEA1, ABCB6, ETFDH, ANGPTL4, DOK3, BAALC, SMAD3, LYRM7, APOC1, PYGL, CLIC4, LRR1, NF2, EXTL2, ERFE, ANO6, LIPA, ANK1, CFHR3, ING4, TAF5L, L3MBTL2, CAPSL, TEDC1, EXOSC2, CENPP, EIF2AK4, LOC389831, KITLG, PABPN1, PIGW, PCDHB11, CPE, ZNF138, DOLPP1, CEP170, DEK, TPM4, ARHGEF12, MLPH, TAF11, GGT5, SEPTIN4, OSGEPL1, NAPG, PCDHB6, SMYD4, NDUFB1, ERC1, GNB4, DLAT, STAR, FANCL, PLEKHG2, TRPS1, POP5, S100A10, HIBCH, MT3, TMEM168, SGCD, NCAPH, GIT2, MAPRE1, PAPSS2, PLAU, VPS29, KCTD10, SMC4, ZFP69, C11orf21, CKAP2L, L3HYPDH, NUF2, NDC80, HTRA1, MBOAT1, PGAM1, IL1R2, IER2, SPC25, TRUB1, IGFBP5, NECTIN2, AKT3, SLC39A3, GUCY1B1, ELP3, ZMYM2, PSIP1, LOXL2, ARHGAP42, GPN3, JCAD, SPOCK1, ZMAT5, CD9, TUBB2A, ADAM9, TCAF2, RHOBTB2, JPT1, BCCIP, DCPS, POLH, SSPN, SERF1B, TEDC2, ATAD2, ARK2N, FAM81A, MBD5, TRIM44, PCDH7, SEPTIN7, C1QTNF2, SLAMF8, FAM43B, DPYSL4, ZBED4, ZNF350, SULF2, CLDN11, KLHL12, ARPC4, ADCY7, NOLC1, CCAR2, GTSE1, ENPP1, EDNRA, SUSD2, CDADC1, RBL1, ARHGEF10, ZRANB2, PRUNE2, ASPM, ANGPT2, ALG6, FZD6, DENR, GINS4, FKBP7, PTGER4, DERA, TYMS, TPM1, MAP4K5, MAP7D3, ATAD5, BACE1, HAT1, NPR3, CNN2, DBF4, METAP1D, ZBTB47, EMP1, TOMM5, CERCAM, CHCHD7, CYB561D2, PCGF3, PCDHB8, E2F2, EHD3, INTU, RUVBL1, LTV1, SEC16B, ACTA2, FBXO5, GOSR2, ANXA6, TGFB3, IWS1, EID2, GNG10, TOP2A, RNASEL, GPSM1, COL4A2, SRP9, SLITRK5, DSCC1, SPIN4, CDC73, TASOR, CYB5R3, LMNB1, TMEM107, BLZF1, NEK7, UBE2V2, HNRNPA2B1, GCNT1, ZNF559, LRRC17, COA6, CCDC71, QSER1, ITGA5, CCNB1, PUM3, SMARCA1, AUNIP, LRRC20, SERPINH1, PDCD6IP, ALDH18A1, ADAT1, SLC66A3, APIP, HYPK, P4HA2, NFE2, EGR2, SNX13, MICAL2, NREP, PSMD1, COL6A3, MAGED1, ETFA, ABHD3, CLEC16A, MKI67, CALD1, ABCB10, RIC1, ROBO1, NDUFB5, GFM2, MFAP2, PRDM2, HTRA3, TICRR, PGM2, MAN2A1, ELAC2, ALG9, DHX9, DAZAP1, POLD4, MCM4, DHX29, APH1A, C4B, SLC8A1, COQ3, CROT, SLFN12, YEATS2, AADAT, ZC3H11A, MSRB3, SCFD1, MND1, PTPRS, DNPH1, MTBP, ORC1, ERRFI1, SELENON, SYNPO, EMILIN2, PLEK2, ZNF93, PIGK, RUNX2, FSTL1, GHR, OLFML2A, ATF7, TMTC3, SPARCL1, EPHB3, COL6A1, PCOLCE2, PIGT, PKMYT1, SGCB, PARG, NUP107, KBTBD7, C5orf34, HSPE1, SNRPA1, SPATA31E1, TFPI, CAVIN1, EYA1, MYBL1, PTGIR, NAP1L5, IFT70A, DIXDC1, ANXA2, VCAM1, PKNOX2, CYCS, MAP9, VCP, CMKLR1, CDC42SE1, TCF12, SUB1, XPNPEP3, RRS1, GPAM, SPRED1, GJA1, GMNN, ADGRA2, CHSY1, PPFIBP1, LHFPL6, DNAJA1, SEPTIN5, TPST2, HSPB1, DMTF1, LRRFIP1, ACAA1, FRMD6, RRP15, ACTR2, SAXO6, TBCA, LNPK, CHAC2, NAA15, ADGRE2, AJUBA, PSMD14, SHROOM2, SCG5, ACP3, TXNDC17, MXRA7, EPDR1, CENPI, PYCARD, CDK2AP1, RASL12, FBXO4, MBTD1, FKBP9, BST1, GPATCH4, NUP42, B3GLCT, L3MBTL3, MYL10, CEP112, PSME3IP1, MOB1B, CCNA2, WNT5A, KIF26B, IGFBP7, GBP1, ITM2C, USP1, JAKMIP2, NLRP1, TMCO1, ZNF480, FAM167A, ZNF416, IFITM3, GXYLT2, RAB40B, DBT, MEIS2, ZNF721, NEK9, COX20, PLPP4, BLMH, LAPTM4B, MPP4, ZNF175, R3HDM1, MCHR1, NDUFB2, CACYBP, ALG11, IFNGR2, ATAD1, TSPAN2, DNMT3B, F2R, TIMM21, PALM2AKAP2, BOC, CETN3, SLC1A1, BCLAF1, DNALI1, MON2, CD109, SMAD4, IL17B, XRCC4, PHF10, PIGY, PITX2, STRN3, LUC7L3, KIAA1549L, SH3GL1, EFEMP1, FANCM, JDP2, ZDHHC16, UBXN2A, FRYL, RAD51, SRF, ROR1, HMGN1, RBM8A, SUSD1, POFUT4, WFDC13, PEX6, NIBAN2, EBPL, CBY1, SFT2D3, ERMN, GASK1B, UHRF1, ENAH, PPIC, CILK1, EPM2AIP1, ARHGAP6, ADAMTS12, CARMIL1, PTPN12, HCFC2, SH3BP5L, CNPY2, FNBP1, SFRP2, ANKRD26, PCLAF, MSRB1
